Gene lists read by software from the paper's tables and supplementary files (Rummagene). Names were converted to human gene symbols, whatever the organism studied; row order is not kept.

Genes (234): A2M ADAM10 ADAM12 ADAM17 ADAM9 ADM AFDN AGRN AGT ANG ANGPT1 ANGPT2 ANOS1 ANXA1 APOD APOE AREG ARF1 ARF4 B2M BMP1 BMP7 BMP8B BTC BTLA C1QA C1QB C3 CALM1 CALM3 CALR CCL13 CCL14 CCL19 CCL2 CCL20 CCL21 CCL5 CCL7 CCL8 CCN1 CCN2 CCN3 CD14 CD34 CD55 CD99 CDH1 CEACAM1 CEACAM6 CGN CLEC2D COL18A1 COL1A1 COL1A2 COL3A1 COL4A1 COL4A2 COL4A3 COL4A4 COL4A5 COL5A2 COL6A1 COL6A2 COL7A1 CSF1 CSF2 CTHRC1 CXCL10 CXCL11 CXCL12 CXCL17 CXCL2 CXCL8 CXCL9 DEFB4A DKK1 DKK3 DLL1 DLL4 DSC2 EDIL3 EFEMP2 EFNA1 EFNA4 EFNA5 EFNB1 EFNB2 EGF EREG FADD FARP2 FBN1 FGF1 FGF11 FGF2 FGF7 FN1 FYN GDF11 GPC3 GRN GSTP1 GZMB HBEGF HLA-A HLA-B HLA-G HMGB1 HP HRAS HSP90AA1 HSP90B1 HSPA8 HSPG2 ICAM1 ICAM3 IGF1 IL15 IL18 IL1B IL34 INHBA INHBB JAG1 JAG2 KITLG L1CAM LAMA3 LAMA4 LAMA5 LAMB1 LAMB3 LAMC1 LAMC2 LGALS3BP LGALS9 LMAN1 LPL LRPAP1 LTB LTBP1 LTF LYZ MDK MFGE8 MFNG MIF MMP12 MMP2 MMP7 NGF NLGN2 NPNT NPTX2 NRG1 NTN1 NXPH3 OMG OSM PCSK1N PCSK9 PDCD1LG2 PDGFA PDGFC PDGFD PIGA PIP PKM PLAT PLAU PODXL POMC PROC PROS1 PSAP PSEN1 PTGS2 PTPN6 RELN RGMA RGMB RTN4 S100A4 S100A8 S100A9 S100B SAA1 SCT SELPLG SEMA3A SEMA3B SEMA3C SEMA4B SEMA4D SEMA4F SEMA4G SEMA7A SERPINE1 SERPINE2 SHH SLIT2 SLPI SORBS1 SPINK1 SPINT1 SPP1 SPTBN2 SYK TF TFPI TGFA TGFB1 TGFB2 TGFB3 TGM2 THBS1 THBS2 TNC TNF TNFSF10 TNFSF11 TNFSF13 TNFSF13B TNFSF4 VCL VEGFA VEGFC VIM VWF WNT2 WNT5A WNT7B ZP3
Column: 13073_2025_1457_MOESM2_ESM.xlsx-Supplementary_Table_S2-LR_interaction_analysis_using_CellTalkDB

Genes (197): ABCA1 ACKR2 ACKR3 ACVR1 ACVR2B ACVRL1 ADGRE5 ADORA2B ALCAM ANTXR1 APLP2 AQP5 ASGR2 BAMBI BMPR1A BMPR1B C5AR1 CACNA1C CANX CAV1 CCR1 CCR2 CCR5 CCR6 CCR7 CD151 CD1B CD209 CD247 CD300LF CD33 CD3D CD3G CD4 CD40 CD44 CD47 CD48 CD68 CD79A CD81 CD93 CDON CFTR COL17A1 CR1 CSF1R CSF2RB CSPG4 CXCR3 CXCR4 DCBLD2 DDR1 DDR2 DSG2 EGFR ENG ENPEP EPHA10 EPHA2 EPHB2 EPHB4 ERBB2 ERBB3 ESAM ESR1 F11R F3 FAS FCGR2A FGFR1 FGFR2 FLT1 FLT4 FZD1 FZD2 FZD6 FZD7 FZD8 GJB2 GPC2 GPR171 GPR35 GPR84 HAVCR2 HFE HLA-F IGF1R IGF2R IL15RA IL18R1 IL1R1 IL1R2 IL1RAP IL3RA INSR ITGA1 ITGA11 ITGA2 ITGA3 ITGA4 ITGA5 ITGA6 ITGA9 ITGAL ITGAM ITGAV ITGB1 ITGB2 ITGB4 ITGB5 ITGB6 KCNQ1 KDR KIT KLRB1 KLRC1 KREMEN1 LAT LDLR LEPR LGR4 LILRB1 LILRB2 LRP1 LRP5 MC1R MCFD2 MDGA1 MET MYLK NECTIN1 NECTIN2 NECTIN4 NEO1 NGFR NOTCH1 NOTCH2 NOTCH3 NOTCH4 NPTXR NRP1 NRP2 NRXN3 OCLN OSMR PDCD1 PDE1A PDGFRA PDGFRB PECAM1 PIGR PILRA PLAUR PLD2 PLSCR4 PLXNA1 PLXNA3 PLXNB2 PTK7 PTPRA PTPRF RHBDL2 RIPK1 ROBO1 ROBO2 SCARB1 SCARF1 SDC1 SDC2 SDC3 SDC4 SELL SELP SIRPA SLC1A5 SORT1 ST14 TEK TFRC TGFBR2 THY1 TIE1 TLR1 TLR4 TMED5 TMPRSS6 TNFRSF14 TNFRSF1A TNFRSF21 TNFRSF4 TRAF2 TREM2 TRPV1 TSPAN1 TYRO3 XCR1
Column: 13073_2025_1457_MOESM2_ESM.xlsx-Supplementary_Table_S2-Unnamed_1

Genes (1886): A2M ABCC4 ABCE1 ABL1 ABL2 ABR ACAA2 ACAT1 ACE ACP1 ACTB ACTL6A ACTN1 ACTR3 ACVRL1 ADAM10 ADAM12 ADAM17 ADAM9 ADAMTS1 ADGRB1 ADGRE5 ADM ADNP ADORA1 ADORA3 ADRM1 AFDN AGRN AGT AHCYL1 AHCYL2 AKAP11 AKAP8L AKT1 AKT1S1 AKT2 AKT3 ALCAM ALKBH3 AMER1 ANAPC1 ANAPC10 ANAPC11 ANAPC2 ANAPC4 ANAPC5 ANAPC7 ANG ANGPT1 ANGPT2 ANGPTL2 ANGPTL4 ANK3 ANOS1 ANP32A ANXA1 ANXA2 AP2A2 AP2B1 AP2S1 AP3B1 AP3D1 AP3M1 AP3S1 APBB1 APC APEX1 APH1A APLNR APLP1 APOD APOE AR ARAP2 AREG ARF1 ARHGAP27 ARHGAP39 ARHGEF10 ARHGEF12 ARHGEF7 ARID1A ARID1B ARID2 ARNT ARPC1A ARPC1B ARPC2 ARPC3 ARPC5L ARRB1 ARRB2 ARVCF ASAP1 ASAP2 ASB2 ASB3 ASB9 ASH2L ASPSCR1 ASXL1 ATAD2 ATG13 ATG7 ATG9A ATM ATP6AP1 ATP6V1H ATR AURKA AURKB AUTS2 AXIN1 AXIN2 AXL B2M BAD BAK1 BAMBI BAX BAZ1B BBC3 BBS2 BBS7 BCAP31 BCKDK BCL2 BCL2L1 BCL2L11 BCL2L2 BCL3 BCL6 BCL9 BCR BCS1L BDKRB2 BECN1 BID BIK BIRC3 BIRC5 BIRC6 BLK BLM BLVRA BMF BMI1 BMP1 BMP2K BMP5 BMP7 BMP8A BMP8B BMPR1A BMPR2 BNIP3 BRAF BRCA1 BRD2 BRD3 BRD4 BRK1 BSG BTC BTF3 BTG3 BTK BTLA BTRC BUB1 BUB1B C1QA C1QB C1QC C1R C1S C3 CADM4 CALM1 CALM2 CALM3 CALR CALU CAMK1 CAMK1D CAMK2D CAMK2G CAMK4 CAMKK2 CAPN1 CAPN2 CAPNS1 CARD11 CARM1 CASK CASP10 CASP3 CASP7 CASP9 CAV1 CBFB CBLB CBLL1 CC2D1A CCL13 CCL14 CCL19 CCL2 CCL20 CCL21 CCL5 CCL7 CCL8 CCN1 CCN2 CCN3 CCNA2 CCNB1 CCNC CCND1 CCNE1 CCNE2 CCNH CCP110 CCR1 CCR2 CCR5 CD14 CD19 CD2 CD209 CD22 CD247 CD274 CD28 CD2AP CD300LF CD33 CD34 CD3D CD3E CD3G CD40 CD44 CD47 CD48 CD53 CD55 CD59 CD69 CD74 CD79B CD81 CD9 CD99 CDC14A CDC16 CDC20 CDC23 CDC25A CDC25B CDC25C CDC26 CDC27 CDC37 CDC42 CDC42BPA CDC5L CDC7 CDCA3 CDCA4 CDCA5 CDCP1 CDH1 CDH13 CDH3 CDK1 CDK2 CDK3 CDK4 CDK5 CDK5R1 CDK5RAP2 CDK6 CDK7 CDK8 CDK9 CDKN2A CDKN2AIP CDKN2B CDKN2C CDKN2D CDKN3 CDR2 CEACAM1 CEACAM6 CEBPA CEBPB CENPE CENPN CEP41 CEP63 CEP72 CEP76 CEP85 CERK CFB CGN CHAF1A CHD1 CHEK1 CHEK2 CHKA CHL1 CHP1 CHUK CIB1 CIB2 CIC CIITA CKB CKS1B CKS2 CLCC1 CLEC2D CLIP1 CLK1 CLSPN CLTA CLTC CNOT1 CNOT12 CNOT2 CNOT3 CNOT4 CNOT6L CNOT8 CNOT9 CNP COL10A1 COL11A1 COL11A2 COL12A1 COL13A1 COL14A1 COL15A1 COL16A1 COL17A1 COL18A1 COL1A1 COL1A2 COL22A1 COL27A1 COL28A1 COL3A1 COL4A1 COL4A2 COL4A3 COL4A4 COL4A5 COL5A1 COL5A2 COL5A3 COL6A1 COL6A2 COL6A3 COL6A6 COL7A1 COL8A1 COL8A2 COLGALT1 COMP COPS2 COPS3 COPS4 COPS5 COPS6 COPS7A COPS7B COPS8 CPNE3 CRADD CRB3 CRBN CREB1 CREB5 CREBBP CRKL CRTC2 CRY1 CRYAB CSF1 CSF2 CSK CSKMT CSNK1A1 CSNK1D CSNK1E CSNK1G1 CSNK1G2 CSNK1G3 CSNK2A1 CSNK2A2 CSNK2B CSPG4 CTDSPL2 CTHRC1 CTLA4 CTNNB1 CTNNBIP1 CTNND1 CTR9 CTSB CTSD CTTN CUL1 CUL3 CUL7 CXCL10 CXCL11 CXCL12 CXCL17 CXCL2 CXCL8 CXCL9 CXCR4 CXXC5 CYCS CYFIP1 CYLD CYTH2 DAB2 DAB2IP DACT1 DAG1 DAP3 DAPK1 DAPK2 DAPK3 DAXX DCAF1 DCLRE1B DCLRE1C DCN DDB1 DDR1 DDX1 DDX17 DDX21 DDX3X DDX5 DEFB4A DEK DENND3 DEPDC5 DEPTOR DHCR24 DHX9 DKK1 DKK3 DLC1 DLG1 DLG3 DLL1 DLL4 DMAP1 DMXL2 DNAJB1 DNAJB12 DNAJC5 DNER DNM2 DNMT3A DOCK1 DOCK4 DOCK7 DOK1 DOK3 DOK4 DPF2 DSC2 DTNB DTNBP1 DTX1 DUSP16 DUSP22 DUSP23 DUSP4 DUSP5 DUSP6 DVL1 DVL3 DYM DYRK1A DYRK2 E2F1 E2F2 E2F3 E2F4 E2F6 ECSIT ECT2 EDIL3 EDNRA EEF1A1 EEF1G EEF2 EFEMP2 EFHC1 EFNA1 EFNA4 EFNA5 EFNB1 EFNB2 EGF EGFR EGLN3 EGR1 EHMT2 EIF1 EIF1AX EIF1AY EIF1B EIF2AK2 EIF2AK3 EIF2B3 EIF2B4 EIF2B5 EIF2S2 EIF2S3 EIF3A EIF3B EIF3D EIF3E EIF3F EIF3G EIF3H EIF3I EIF3J EIF3K EIF3L EIF3M EIF4A2 EIF4B EIF4E EIF4EBP2 EIF4G1 EIF4G2 EIF4H EIF5 EIF5B EIF6 ELAVL1 ELMO2 ELOA ELOB ELOC ELP4 ENG EP300 EPAS1 EPCAM EPHA2 EPHA3 EPHA4 EPHB2 EPHB4 EPN1 ERBB2 ERBB3 ERC1 ERCC2 ERCC3 ERCC6 ERCC8 EREG ERLIN2 ERN1 ERRFI1 ESPL1 ESR1 ETF1 ETS1 ETV5 EXOC1 EXOC2 EXOC7 EXOSC6 EXOSC7 EYA3 EZH2 EZR F2RL1 F3 FADD FAF1 FAM162A FAM20C FANCD2 FANCM FAP FARP2 FAS FAU FBLN1 FBLN2 FBN1 FBXL15 FBXL3 FBXL5 FBXO3 FBXO33 FBXO44 FBXO5 FBXO6 FBXO7 FBXO8 FBXO9 FBXW11 FBXW7 FCGR1A FCGRT FCHO1 FCHO2 FERMT2 FES FFAR4 FGF1 FGF11 FGF2 FGF7 FGFR1 FGFR2 FGFR3 FGR FH FILIP1L FKBP8 FLCN FLNA FLT1 FLT3 FLT4 FMR1 FN1 FNTA FOS FOXA2 FOXC1 FOXM1 FOXO1 FOXO3 FRAT1 FRAT2 FST FURIN FUS FYN FZD3 FZD4 FZD5 FZR1 GAB1 GABARAP GABARAPL2 GABBR1 GABPB1 GABPB2 GADD45A GAPDH GAR1 GATA3 GDE1 GDF11 GFI1 GHITM GIPC1 GIT1 GJB2 GJB6 GLG1 GLI2 GLRX GMNN GNA12 GNA13 GNAI3 GNB1 GNB2 GNB5 GNG2 GNRH1 GOLGB1 GP1BB GPC3 GPC4 GPC6 GPHN GPR35 GRAP GRAP2 GRB10 GRB7 GRK2 GRK3 GRK5 GRK6 GRN GRP GRPEL1 GSK3A GSK3B GSPT1 GSTP1 GTF2A1 GTF2A2 GTF2E1 GTF2E2 GTF2F1 GTF2F2 GTF2H4 GTF2H5 GTF2I GTF3A GTF3C1 GTF3C2 GTF3C3 GTF3C5 GTF3C6 GXYLT1 GXYLT2 GYS1 GZMA GZMB HACD1 HACD2 HAUS1 HBEGF HCFC1 HCK HDAC1 HDAC10 HDAC3 HDAC5 HDAC7 HECW2 HERC2 HES1 HEY2 HHAT HHEX HIC1 HIF1A HIF1AN HINFP HIPK2 HJURP HLA-A HLA-B HLA-DMA HLA-DMB HLA-DOA HLA-DOB HLA-DPA1 HLA-DPB1 HLA-DQA1 HLA-DQA2 HLA-DQB1 HLA-DQB2 HLA-DRA HLA-DRB1 HLA-DRB5 HLA-E HLA-F HLA-G HMGB1 HMGB2 HMGN1 HNF4G HNRNPK HOOK1 HP HRAS HRH2 HSBP1 HSF1 HSP90AA1 HSP90AB1 HSP90B1 HSPA1A HSPA8 HSPB2 HSPB6 HSPD1 HSPG2 HTR2C HUS1 ICAM1 ICAM3 ID1 ID3 IFITM1 IFNAR2 IFNG IGF1 IGF1R IKBKB IKBKE IKBKG IL12RB1 IL15 IL18 IL1B IL1R1 IL1RAP IL34 IL4R IL6ST IL7R ILF2 ILF3 ING1 INHBA INHBB INPP5D INPPL1 INSIG1 INSR IQGAP1 IRAK1 IRF1 IRF3 IRS1 ITGA1 ITGA2 ITGA3 ITGA4 ITGA5 ITGA6 ITGA7 ITGAL ITGAM ITGAV ITGAX ITGB1 ITGB1BP1 ITGB2 ITGB4 ITGB6 ITK ITPRIPL1 ITSN1 JAG1 JAG2 JAK1 JAK2 JAK3 JAM3 JMY JUN JUNB KAT2B KAT5 KAT6B KDM1A KDM4A KDM4C KDM5A KDM6A KDR KEAP1 KIF1C KIF4A KIF5B KIF7 KIFC1 KIT KITLG KLF2 KLF4 KLHL17 KLRB1 KMT2D KPNA1 KPNA2 KPNB1 KRAS KSR1 L1CAM L3MBTL2 LAMA2 LAMA3 LAMA4 LAMA5 LAMB1 LAMB3 LAMC1 LAMC2 LAMTOR2 LAMTOR3 LAT LATS1 LATS2 LCK LCMT1 LCP2 LDLR LEF1 LEO1 LEPR LGALS3 LGALS3BP LGALS9 LIFR LILRB4 LIMK1 LIMS1 LIN7B LMAN1 LOX LPAR3 LPAR5 LPL LRP5 LRP6 LRPAP1 LRRK1 LRRK2 LRRN1 LTB LTB4R LTBP1 LTBP2 LTC4S LTF LTK LYN LYZ MAD2L1 MAD2L1BP MAD2L2 MAF MAF1 MAFF MAGI1 MAML1 MAML2 MAML3 MAP2K1 MAP2K2 MAP2K6 MAP2K7 MAP3K1 MAP3K10 MAP3K14 MAP3K2 MAP3K20 MAP3K21 MAP3K3 MAP3K4 MAP3K5 MAP3K6 MAP3K7 MAP3K8 MAP4K1 MAP4K3 MAP4K4 MAP4K5 MAPK1 MAPK10 MAPK12 MAPK13 MAPK14 MAPK15 MAPK3 MAPK6 MAPK7 MAPK8 MAPK8IP1 MAPK8IP2 MAPK8IP3 MAPK9 MAPKAPK2 MAPKAPK5 MARCKS MARK2 MARK3 MATK MAVS MBIP MBTPS1 MCL1 MCOLN2 MCPH1 MCTS1 MDC1 MDFI MDK MDM2 MDN1 MECP2 MED1 MED10 MED11 MED13 MED13L MED14 MED15 MED16 MED17 MED18 MED19 MED20 MED22 MED24 MED25 MED26 MED27 MED29 MED30 MED31 MED4 MED6 MED8 MED9 MELK MEN1 MET MFGE8 MFNG MIB1 MIB2 MIF MINK1 MIOS MKNK2 MKRN1 MLF1 MLST8 MMP1 MMP12 MMP14 MMP15 MMP2 MMP3 MMP7 MMRN2 MNAT1 MOB1B MPDZ MPZL3 MRE11 MSH2 MSH6 MST1R MTA2 MTOR MTX1 MTX2 MX1 MXRA5 MXRA8 MYB MYBBP1A MYBL2 MYC MYD88 MYH9 MYLIP MYLK MYO1C NAALADL1 NAB2 NAE1 NBR1 NCF1 NCKAP1 NCOA1 NCOA4 NCOR1 NCOR2 NCSTN NDN NDP NECAP1 NECTIN1 NECTIN2 NEDD1 NEDD4 NEDD4L NEK1 NEK11 NEK2 NEK6 NEK7 NELFA NELFB NELFCD NELFE NEO1 NF2 NFASC NFATC2 NFIX NFKB1 NFYA NFYC NGF NIPBL NLGN2 NLK NME1 NMI NOD1 NOD2 NOL3 NONO NOTCH1 NOTCH3 NPLOC4 NPM1 NPNT NPTN NPTX2 NR1H2 NR2C2 NR2F2 NR3C1 NRARP NRAS NRBF2 NRG1 NRIP1 NRK NRP2 NRXN3 NSD3 NSMCE2 NTN1 NUCLEOLIN NUDC NUMB NUP107 NUP160 NUP214 NUP35 NUP62 NUP93 NXPH3 OCLN OMG OPRL1 OSM OSMR OSTF1 OXTR P2RY6 PAF1 PAFAH1B1 PAG1 PAK1 PAK1IP1 PAK2 PAK4 PARD3 PARG PARP1 PARP2 PBK PBX1 PCBD1 PCDHA10 PCNA PCSK1 PCSK1N PCSK6 PCSK9 PDCD1LG2 PDGFA PDGFC PDGFD PDGFRA PDGFRB PDIA3 PDIA6 PDK1 PDLIM2 PDP1 PDP2 PDPK1 PEA15 PER2 PEX14 PEX6 PGF PGK1 PHB2 PHF21A PHF3 PHKA2 PHLPP1 PIAS3 PICALM PIDD1 PIGA PIGR PIGS PIH1D1 PIK3AP1 PIK3C2A PIK3C3 PIK3IP1 PIK3R2 PIK3R3 PIK3R4 PILRA PIM1 PIM2 PIN1 PIN4 PINK1 PIP PJA1 PKD1 PKD2 PKM PKMYT1 PLAT PLAU PLCG1 PLGRKT PLIN3 PLK1 PLK2 PLK3 PLK4 PLXNB1 PMAIP1 PML PODXL POGZ POLDIP3 POLR2A POM121 POMC POMT1 POSTN POT1 PPARD PPARG PPM1A PPM1B PPM1D PPM1F PPM1H PPME1 PPP1CA PPP1CB PPP1CC PPP1R14A PPP1R3B PPP1R9B PPP2CA PPP2CB PPP2R1A PPP2R1B PPP2R2A PPP2R5A PPP2R5C PPP3CB PPP3CC PPP3R1 PPP4R1 PPP5C PREX2 PRKAA1 PRKAA2 PRKAB1 PRKAB2 PRKACA PRKACB PRKAG1 PRKAG2 PRKAR1A PRKAR1B PRKAR2A PRKCA PRKCB PRKCD PRKCE PRKCH PRKCI PRKCQ PRKCZ PRKD1 PRKD2 PRKD3 PRKDC PRKG1 PRKRA PRLR PRMT1 PRMT6 PROC PROCR PROS1 PRRG4 PRRX1 PSAP PSEN1 PSIP1 PSMA1 PSMA2 PSMA3 PSMA4 PSMA6 PSMA7 PSMB2 PSMB3 PSMB4 PSMB5 PSMB7 PSMC2 PSMC3 PSMC4 PSMC5 PSMC6 PSMD11 PSMD12 PSMD13 PSMD14 PSMD2 PSMD3 PSMD4 PSMD6 PSMD7 PSMD8 PSMF1 PSTPIP1 PTAFR PTBP2 PTCH1 PTEN PTGER3 PTGES3 PTGS2 PTK2 PTK2B PTK6 PTK7 PTPA PTPN1 PTPN11 PTPN12 PTPN13 PTPN2 PTPN22 PTPN23 PTPN3 PTPN4 PTPN6 PTPN7 PTPN9 PTPRA PTPRB PTPRC PTPRE PTPRF PTPRG PTPRJ PTPRK PTPRO PUF60 PVR PXN PYCARD RAB11A RAB22A RAB32 RAB38 RAB5A RAB6A RABEP1 RAC1 RAC2 RAC3 RACGAP1 RAD18 RAD21 RAD50 RAD54L RAF1 RALGAPA2 RALGDS RALY RAN RANBP2 RAP1A RAP1B RAP1GDS1 RAP2A RARA RARG RASA1 RASGRF1 RB1 RB1CC1 RBBP7 RBBP8 RBCK1 RBM7 RBPJ RBX1 RCOR1 RECQL4 RELA RELN RERE RET RETN RFC2 RFC3 RFC4 RFC5 RFNG RFWD3 RGMA RGMB RHEB RHOA RIN1 RIOK3 RIPK1 RIPK2 RIPK3 RND1 RNF111 RNF123 RNF146 RNF149 RNF20 RNF40 RNF5 RNF7 RNF8 ROCK1 ROCK2 RORA RORC RPA2 RPA3 RPGRIP1L RPS10 RPS11 RPS12 RPS13 RPS14 RPS15 RPS15A RPS16 RPS17 RPS18 RPS19 RPS2 RPS20 RPS21 RPS23 RPS24 RPS25 RPS26 RPS27 RPS27A RPS27L RPS28 RPS29 RPS3 RPS3A RPS4X RPS4Y1 RPS5 RPS6 RPS6KA1 RPS6KA2 RPS6KA3 RPS6KA4 RPS6KA5 RPS6KB1 RPS6KB2 RPS7 RPS8 RPS9 RPSA RPTOR RRAGC RTN4 RUNX1 RXRB S100A4 S100A8 S100A9 S100B SAA1 SACK1G SAFB SAP18 SAR1A SBDS SCAND1 SCAP SCT SDC3 SDC4 SEC13 SEC61B SELL SELPLG SEM1 SEMA3A SEMA3B SEMA3C SEMA4B SEMA4D SEMA4F SEMA4G SEMA7A SENP1 SEPTIN7 SERPINB9 SERPINE1 SERPINE2 SERPINF1 SERPING1 SESN3 SET SETD7 SF3B1 SGCA SGCD SGK1 SGK2 SGK3 SGO1 SH2B3 SH3GLB1 SH3PXD2A SH3PXD2B SHB SHC1 SHC2 SHH SIAH1 SIGLEC15 SIGLEC7 SIGLEC8 SIRPA SIRT1 SIRT7 SIVA1 SIX1 SKA1 SKA2 SKA3 SKI SKIL SKP1 SLC18A2 SLC2A1 SLC30A9 SLC7A5 SLIT2 SLIT3 SLPI SMAD2 SMAD3 SMAD4 SMAD6 SMAD7 SMAD9 SMAP1 SMARCA2 SMARCA4 SMARCAD1 SMARCB1 SMARCC1 SMARCD1 SMC1A SMC3 SMCR8 SMO SMURF1 SNF8 SNIP1 SNUPN SNW1 SNX5 SOCS1 SOCS3 SOCS5 SOD1 SORBS1 SOS1 SOX10 SP1 SPAG4 SPAG5 SPARC SPEN SPI1 SPINK1 SPINT1 SPNS1 SPP1 SPSB2 SPTBN2 SQSTM1 SRC SRGAP1 SRGAP3 SRGN SRP54 SRP72 SRPK1 SS18L1 SSRP1 ST8SIA4 STAG1 STAT1 STAT3 STIP1 STK11 STK17A STK25 STK26 STK3 STK36 STK38L STK39 STRN STRN4 STUB1 STX5 SUFU SUMO1 SUMO2 SUN1 SUN2 SUPT16H SYK SYNE1 SYNE2 SYNE4 SYT1 SYVN1 TAB1 TAF1 TAF11 TAF12 TAF13 TAF2 TAF5 TAF6 TAF7 TAF8 TAGLN2 TANK TAOK2 TAP1 TAP2 TAPBP TARDBP TBK1 TBL1XR1 TBP TCF7 TCTN1 TDG TEK TELO2 TF TFEB TFF3 TFG TFPI TGFA TGFB1 TGFB1I1 TGFB2 TGFB3 TGFBI TGFBR1 TGFBR2 TGM2 THBS1 THBS2 THBS3 THY1 TIA1 TIE1 TIGIT TIMELESS TIMP3 TIPIN TJP1 TJP2 TJP3 TLE1 TLN1 TLR2 TLR6 TLR7 TM9SF4 TNC TNF TNFRSF10A TNFRSF14 TNFRSF1B TNFSF10 TNFSF11 TNFSF13 TNFSF13B TNFSF4 TNIP1 TNK2 TNKS TOLLIP TOMM7 TOMM70 TOPBP1 TOR1AIP1 TP53 TP53BP2 TP53INP1 TP63 TP73 TPBG TPR TPX2 TRADD TRAF1 TRAF2 TRAF3 TRAF6 TRAF7 TRIB3 TRIM13 TRIM25 TRIM27 TRIM28 TRIM32 TRIM33 TRIM41 TRIM47 TRIM8 TRIP13 TRPC1 TRPC4AP TRPM7 TSC1 TSC2 TSPAN1 TTBK2 TTC5 TTI1 TTK TUBA1A TWIST1 TXN TYK2 TYRO3 TYROBP TYSND1 UBA3 UBA52 UBA6 UBB UBE2A UBE2B UBE2C UBE2D1 UBE2D2 UBE2D4 UBE2E1 UBE2E2 UBE2E3 UBE2G1 UBE2G2 UBE2H UBE2I UBE2J1 UBE2J2 UBE2K UBE2L3 UBE2L5 UBE2L6 UBE2M UBE2N UBE2Q1 UBE2Q2 UBE2R2 UBE2S UBE2T UBE2V1 UBE2V2 UBE2W UBE2Z UBE3A UBTF UCHL3 UFD1 UHMK1 UHRF1 ULK1 ULK3 UNC5B UPF2 UPF3B USP7 USP8 VAMP3 VASP VAV1 VAV2 VAV3 VCAN VCL VCP VCPIP1 VEGFA VEGFC VIM VMP1 VPS39 VRK1 VRK2 VRK3 VTI1A VWF WAPL WASHC1 WASHC2C WASHC3 WASL WDFY3 WDHD1 WDR24 WDR5 WDR59 WDR62 WEE1 WHAMM WHR1 WIPI1 WIPI2 WNT10A WNT2 WNT5A WNT5B WNT7B WWOX XAF1 XIAP XPA XPC XPOT XRCC5 YBX1 YEATS4 YES1 YWHAH YWHAQ YY1 ZAP70 ZBP1 ZBTB16 ZC3HAV1 ZDHHC9 ZFP36 ZFYVE26 ZG16B ZMIZ1 ZNF350 ZNRF3 ZP3 ZWINT ZYX
Column: 13073_2025_1457_MOESM2_ESM.xlsx-Supplementary_Table_S2-LR_interaction_analysis_using_Omnipath

Genes (2423): A2M ABCA1 ABCB9 ABL1 ABL2 ABLIM1 ACACA ACADM ACADVL ACAT1 ACIN1 ACKR2 ACKR3 ACKR4 ACLY ACO1 ACOT4 ACSS2 ACTB ACTL6A ACTN1 ACTR2 ACTR3 ACVR1 ACVR2A ACVR2B ACVRL1 ADAM17 ADAM9 ADARB1 ADCY3 ADCY7 ADD1 ADGRE5 ADM ADORA2B ADRM1 AFAP1 AFDN AGAP2 AGO2 AGT AHCYL1 AIFM1 AIMP1 AJUBA AK3 AKAP1 AKAP11 AKAP13 AKAP9 AKT1 AKT1S1 AKT2 AKT3 ALCAM ALDH1A2 ALDH2 ALOX5 AMFR AMOTL1 AMOTL2 ANAPC1 ANAPC10 ANAPC11 ANAPC4 ANAPC5 ANAPC7 ANK2 ANKIB1 ANKRD28 ANLN ANO7 ANP32B ANTXR1 ANXA1 ANXA2 AP1M1 AP2A2 AP2B1 AP2M1 AP2S1 AP3B1 AP3D1 APAF1 APBB1 APC APEX1 APH1A APLP2 APP APTX AQP1 AQP5 AR AREL1 ARF1 ARF6 ARFGEF1 ARFIP1 ARHGAP12 ARHGAP17 ARHGAP35 ARHGAP5 ARHGEF1 ARHGEF12 ARHGEF7 ARHGEF9 ARID1A ARID2 ARIH1 ARIH2 ARMC10 ARPC1A ARPC1B ARPC2 ARPC3 ARPC4 ARPC5 ARRB1 ARRB2 ARVCF ASAP1 ASAP2 ASF1A ASF1B ASGR2 ASPH ASXL1 ATF1 ATF2 ATF5 ATG12 ATG13 ATG14 ATG16L1 ATG3 ATG4B ATG9A ATP1A1 ATP2A2 ATP2B1 ATP2B4 ATP2C1 ATP5IF1 ATP6V1H ATXN10 AURKA AURKAIP1 AURKB AXIN1 AXIN2 AXL BACE1 BAD BAIAP2 BAIAP2L1 BAK1 BAMBI BANF1 BANP BARD1 BAX BAZ1B BAZ2A BBC3 BBX BCAM BCAR1 BCKDHA BCL10 BCL2 BCL2L1 BCL2L11 BCL2L12 BCL2L2 BCL3 BCL6 BCR BDKRB2 BDP1 BECN1 BET1 BFAR BICD2 BID BIK BIN1 BIRC2 BIRC3 BIRC5 BIRC7 BLK BLM BLNK BLOC1S1 BLOC1S2 BLOC1S3 BLOC1S6 BLVRA BMI1 BMPR1A BMPR1B BMPR2 BNIP3 BNIP3L BORA BRAF BRAP BRCA1 BRCA2 BRD3 BRD4 BRF2 BRK1 BTAF1 BTG2 BTK BTLA BTRC BUB1 BUB1B C2 C5 C5AR1 C9orf78 CA9 CABLES1 CACNA1C CACNB2 CAD CADM4 CALD1 CALM1 CALM3 CALR CAMK2D CAMK2G CAMK4 CAMKK1 CAMKK2 CANX CAP1 CAPN1 CAPN2 CARD11 CARM1 CASC3 CASP1 CASP2 CASP3 CASP6 CASP7 CASP8 CASP9 CAT CAV1 CAV2 CBL CBLB CBLC CBLL1 CBX4 CBX5 CBY1 CC2D1A CCDC50 CCDC6 CCDC80 CCL2 CCL7 CCNA2 CCNB1 CCNB1IP1 CCNC CCND1 CCND3 CCNE1 CCNE2 CCNF CCNG1 CCNK CCNT2 CCR1 CCR2 CCR5 CCR6 CCR7 CD14 CD151 CD19 CD1B CD2 CD209 CD22 CD247 CD28 CD2AP CD300LF CD320 CD33 CD34 CD36 CD37 CD3D CD3E CD3G CD4 CD40 CD44 CD46 CD47 CD48 CD5 CD53 CD55 CD68 CD72 CD79A CD79B CD81 CD8A CD8B CD93 CD96 CDC16 CDC20 CDC23 CDC25A CDC25B CDC25C CDC26 CDC34 CDC37 CDC42BPA CDC42EP1 CDC45 CDC6 CDC7 CDCA4 CDCA5 CDCA7 CDCA8 CDH1 CDH3 CDH5 CDK1 CDK11A CDK16 CDK2 CDK4 CDK5 CDK5R1 CDK5RAP2 CDK7 CDK8 CDK9 CDKN1A CDKN1B CDKN1C CDKN2A CDKN2AIP CDKN2B CDON CDR2 CDS1 CDYL CEACAM1 CEACAM4 CEBPA CEBPB CELF6 CENPA CENPE CENPF CENPQ CENPU CEP164 CEP170B CEP41 CEP55 CEP68 CEP76 CEP83 CERS6 CETN2 CETN3 CFL1 CFL2 CFLAR CFTR CGN CGRRF1 CHAF1A CHAF1B CHD4 CHEK1 CHEK2 CHFR CHKA CHL1 CHMP4C CHRD CHUK CIC CIITA CITED2 CKAP2 CKB CKS1B CKS2 CLASP1 CLASRP CLDN1 CLDN3 CLDN4 CLDN5 CLDN7 CLEC14A CLEC2D CLIP1 CLOCK CLSPN CLTA CLTB CLTC CNBP CNOT12 CNOT4 CNTN3 CNTROB COBL COIL COL17A1 COL18A1 COL1A1 COL1A2 COL4A1 COL4A2 COL4A3 COL4A5 COL5A1 COL7A1 COP1 COPA COPS3 COPS6 COX5B CP CPAP CR1 CRADD CRBN CRCP CREB1 CREB3 CREB3L1 CREB3L2 CREBBP CREM CRKL CRTC1 CRTC2 CRY1 CRY2 CRYAB CRYBG1 CRYGS CS CSE1L CSF1R CSF2RB CSK CSNK1D CSNK1E CSNK2A1 CSNK2B CSPG4 CSTF2T CTBP1 CTDP1 CTHRC1 CTLA4 CTNNA1 CTNNB1 CTNND1 CTPS1 CTPS2 CTSF CTSL CTSS CTTN CUL1 CUL3 CUL4A CUL5 CUL9 CUX1 CXADR CXCR3 CXCR4 CYBB CYCS CYLD CYTH1 DAB2 DAB2IP DACH1 DACT1 DAG1 DAGLA DAP DAP3 DAPK1 DAPK2 DAPK3 DAPP1 DAXX DAZAP1 DBN1 DBNDD1 DCBLD2 DCLRE1A DCLRE1C DCN DCTN1 DCTN2 DCTN6 DDB1 DDIT3 DDR1 DDR2 DDX19B DDX21 DDX3X DDX3Y DDX5 DEF6 DEK DENND3 DENR DEPDC1 DEPDC5 DES DGKD DGUOK DHCR7 DHX9 DIAPH2 DIAPH3 DIDO1 DIO2 DKC1 DLC1 DLD DLG1 DLG4 DLGAP5 DLL1 DLL4 DMAP1 DMTN DNAJB1 DNM1 DNM2 DNMT1 DNMT3A DOC2B DOCK1 DOCK7 DOK1 DOK2 DOK3 DOK5 DPP4 DPYSL3 DROSHA DSG2 DSP DTL DTX1 DTX2 DTX3L DUSP1 DUSP3 DUSP5 DUSP6 DUT DVL1 DVL2 DVL3 DYNC1LI1 DYNLL1 DYRK1A DZIP3 E2F1 E2F3 E2F6 ECT2 EED EEF1A1 EEF1B2 EEF1D EEF2K EFEMP2 EFHD2 EFL1 EFNA5 EFNB1 EFNB2 EFS EFTUD2 EGFR EGR1 EHD4 EIF1 EIF1B EIF2AK2 EIF2AK4 EIF2B3 EIF2B4 EIF2B5 EIF2S1 EIF2S2 EIF2S3 EIF3B EIF3G EIF4A1 EIF4E EIF4E2 EIF4EBP1 EIF4G2 EIF4G3 EIF5 EIF5B EIF6 ELF3 ELK1 ELK3 ELOB ELOC ELP3 EMB EMSY ENAH ENG ENO1 ENPEP EP300 EPB41 EPCAM EPHA10 EPHA2 EPHB2 EPHB4 EPM2A EPN1 EPN2 EPOR EPS15L1 EPS8 EPS8L2 ERBB2 ERBB3 ERCC3 ERCC4 ERCC6 ERCC6L ERRFI1 ESAM ESPL1 ESR1 ESRRA ETAA1 ETS1 ETS2 ETV1 ETV4 ETV5 EVPL EXOC7 EZH2 EZR F11R F2R F3 F5 F8 FABP4 FADD FAF1 FAM13A FANCA FANCD2 FANCG FANCI FANCL FAP FAS FASN FAU FBLIM1 FBLN5 FBN1 FBP1 FBXO4 FBXO5 FBXW7 FCER1G FCGR1A FCGR2A FCRL6 FEN1 FGA FGF2 FGFR1 FGFR2 FGFR3 FGR FH FHOD1 FIP1L1 FKBP4 FKBP8 FLCN FLNA FLNB FLNC FLT1 FLT3 FLT4 FNBP1 FNBP4 FNTA FOS FOSL1 FOXF1 FOXM1 FOXO1 FOXO3 FOXO4 FOXO6 FRAT1 FRK FSCN1 FST FUBP1 FUS FXR1 FYB1 FYN FZD1 FZD2 FZD5 FZD6 FZD7 FZD8 G2E3 G6PD GAB1 GAB2 GABBR1 GABPA GABRD GAD1 GADD45A GAMT GAP43 GAPDH GATA2 GATA3 GATA6 GBF1 GDF15 GFI1 GFPT1 GGCX GIGYF2 GIT1 GIT2 GJA1 GJB1 GJB2 GJB6 GJC1 GLI1 GLI2 GLI3 GLS GLUD1 GMCL1 GMFB GMNN GNA12 GNA13 GNA14 GNA15 GNAI1 GNAI3 GNAQ GNB1 GNB2 GNG2 GOLGA2 GOLGA4 GORASP1 GP1BB GPAA1 GPC2 GPI GPR171 GPR35 GPR84 GPRC5A GPSM2 GRAP GRAP2 GRB10 GRB14 GRB2 GRB7 GRK2 GRK5 GRM5 GSK3A GSK3B GSTA4 GSTP1 GTF2A1 GTF2A2 GTF2B GTF2H3 GTF2H4 GTF2H5 GTF2IRD1 GYG2 GYS1 HABP4 HACE1 HAT1 HAUS8 HAVCR2 HBEGF HCFC1 HCK HCLS1 HDAC1 HDAC2 HDAC3 HDAC4 HDAC5 HDAC7 HDAC8 HDGF HDLBP HECTD1 HECTD2 HECTD3 HECTD4 HECW2 HELB HERC1 HERC2 HERC3 HERC4 HERC6 HERPUD1 HES1 HFE HIF1A HIP1 HIPK2 HJURP HK1 HK2 HLA-A HLA-C HLA-F HLTF HMGA1 HMGA2 HMGB1 HMGCR HMGN1 HMOX2 HNF1B HNRNPA1 HNRNPA2B1 HNRNPA3 HNRNPF HNRNPH1 HNRNPK HNRNPM HNRNPU HOXC6 HPS3 HPS5 HPS6 HRAS HRH1 HSF1 HSF2 HSP90AA1 HSP90AB1 HSP90B1 HSPA1A HSPA1B HSPA5 HSPA8 HSPB1 HTT HUWE1 ICAM1 ICAM3 ID1 ID3 IDH2 IDH3A IER3 IFIH1 IFNAR2 IFNGR1 IGF1R IGF2R IGFBP1 IKBKB IKBKE IKBKG IKZF1 IL15RA IL17RB IL18R1 IL1R1 IL1R2 IL1RAP IL3RA IL6ST IL7R ILK ILKAP INCENP INHBA INPP5D INPPL1 INSR INTS14 INVS IQGAP1 IRAK1 IREB2 IRF2BP1 IRF2BP2 IRF2BPL IRF3 IRF5 IRF7 IRF8 IRS1 ISG15 ITCH ITGA1 ITGA10 ITGA11 ITGA2 ITGA3 ITGA4 ITGA5 ITGA6 ITGA7 ITGA9 ITGAE ITGAL ITGAM ITGAV ITGAX ITGB1 ITGB2 ITGB3BP ITGB4 ITGB5 ITGB6 ITGB7 ITGB8 ITK ITPKA ITPR1 ITSN1 ITSN2 JAG1 JAG2 JAK1 JAK2 JAK3 JAM2 JAM3 JKAMP JMJD1C JMY JUN JUNB JUND KAT2A KAT2B KAT5 KAT7 KCMF1 KCNJ5 KCNQ1 KCNQ4 KDM1A KDM2B KDM3A KDM4B KDM6A KDR KEAP1 KHDRBS1 KIDINS220 KIF11 KIF18A KIF1B KIF1C KIF20A KIF21A KIF23 KIF2C KIF4A KIF7 KIFC1 KIT KLC1 KLF10 KLF16 KLF3 KLF4 KLF5 KLRB1 KLRC1 KMT2A KMT2C KMT2D KNL1 KNSTRN KPNA2 KPNB1 KREMEN1 KRT18 KRT19 KRT8 KSR1 L1CAM L3MBTL2 LAD1 LAIR1 LAMC2 LAMTOR4 LARP1 LASP1 LAT LAT2 LATS1 LBR LCK LCP1 LCP2 LDHA LDHB LDLR LEF1 LEPR LETM1 LGALS3 LGMN LGR4 LIFR LIG1 LIG4 LILRB1 LILRB2 LILRB5 LIMK1 LIMK2 LLGL1 LMNA LMNB1 LMNB2 LMO7 LMTK2 LNX1 LNX2 LONRF1 LONRF2 LPIN1 LPXN LRFN4 LRP1 LRP4 LRP5 LRP6 LRP8 LRRC4 LRRK2 LRSAM1 LSP1 LYN LYZ M6PR MAD1L1 MAD2L1 MAD2L1BP MADD MAEA MAF MAF1 MAFF MAFG MAG MAGI1 MANF MAP1B MAP1LC3A MAP1LC3B MAP1S MAP2K1 MAP2K2 MAP2K3 MAP2K4 MAP2K5 MAP2K6 MAP2K7 MAP3K1 MAP3K11 MAP3K12 MAP3K3 MAP3K5 MAP3K6 MAP3K7 MAP3K8 MAP4K1 MAP4K2 MAPK1 MAPK10 MAPK12 MAPK13 MAPK14 MAPK15 MAPK3 MAPK6 MAPK8 MAPK8IP1 MAPK8IP3 MAPK9 MAPKAPK2 MAPKAPK5 MAPRE1 MARCKS MARCKSL1 MARK1 MARK2 MAST2 MASTL MAVS MAX MAZ MBD3 MBP MC1R MCAM MCFD2 MCL1 MCM10 MCM2 MCM3 MCM4 MCM7 MCOLN1 MCOLN3 MCRIP1 MCTS1 MDC1 MDGA1 MDM2 MDM4 MECOM MECP2 MED1 MED13L MED14 MED15 MED16 MED24 MED25 MED26 MED27 MED30 MED4 MED6 MED8 MEF2A MEF2C MEF2D MET METTL3 MEX3A MEX3B MEX3C MEX3D MGRN1 MIB1 MIB2 MID1 MIF MKI67 MKNK2 MKRN1 MKRN2 MKS1 MLF2 MLH1 MLST8 MME MMP14 MMP2 MNAT1 MNX1 MOGS MPHOSPH6 MPZL2 MRAS MRE11 MRTO4 MS4A1 MSH2 MSH6 MSN MSR1 MST1R MTA1 MTOR MUC1 MUC20 MUL1 MUS81 MXD3 MYBL2 MYC MYCBP2 MYD88 MYH9 MYL12A MYL12B MYL9 MYLIP MYLK MYO18A MYOM2 MZF1 NAB2 NACC1 NANOS1 NASP NBN NBR1 NCAM1 NCAM2 NCAPG NCF1 NCK1 NCK2 NCKIPSD NCOA1 NCOA2 NCOA3 NCOR1 NCOR2 NDC80 NDE1 NDEL1 NDRG1 NDRG2 NDUFS4 NDUFV2 NECTIN1 NECTIN2 NECTIN3 NECTIN4 NEDD1 NEDD4 NEDD4L NEDD8 NEGR1 NEIL2 NEK11 NEK2 NEK6 NEO1 NES NET1 NEURL1B NEURL3 NF2 NFAT5 NFATC1 NFATC2 NFATC4 NFIA NFKB1 NFKB2 NFKBIA NFRKB NFX1 NFXL1 NFYA NFYB NGFR NIFK NKX2-1 NLGN2 NME1 NOD1 NOD2 NOL3 NOL4L NOLC1 NOP53 NOS3 NOTCH1 NOTCH2 NOTCH3 NOTCH4 NOX4 NOXA1 NPAT NPLOC4 NPM1 NPR1 NPR2 NPRL3 NPTXR NR1D1 NR1H2 NR2C2 NR2F2 NR3C1 NR4A1 NR4A2 NR5A2 NRAS NRF1 NRIP1 NRP1 NRP2 NRXN2 NRXN3 NSD2 NSF NSFL1C NSUN2 NSUN5 NUAK2 NUCLEOLIN NUDC NUF2 NUMB NUP107 NUP133 NUP153 NUP160 NUP210 NUP214 NUP35 NUP37 NUP54 NUP62 NUP85 NUP88 NUP93 NUP98 NUSAP1 OBI1 OCLN OGA ORC1 ORC2 OSBPL11 OSMR OSR1 OSTF1 OTX1 PA2G4 PAK1 PAK1IP1 PAK6 PAPOLA PAPOLG PARD3 PARK7 PARN PARP1 PATJ PAXBP1 PBK PBX1 PCBP1 PCDH7 PCDHGA11 PCGF1 PCGF2 PCGF3 PCGF6 PCIF1 PCLO PCNA PCSK4 PCYT1A PDCD1 PDCD1LG2 PDE1A PDE3B PDE4B PDE6G PDGFA PDGFRA PDGFRB PDHA1 PDIA3 PDK1 PDLIM1 PDLIM4 PDP1 PDS5B PEA15 PECAM1 PELP1 PER1 PER2 PEX10 PEX12 PEX13 PEX2 PEX5 PFKFB2 PFKFB3 PFKP PFN1 PGAM1 PGD PGK1 PGM1 PGR PHACTR1 PHC3 PHF10 PHF8 PHKA1 PHKG1 PHKG2 PHRF1 PIAS3 PICK1 PIGBOS1 PIGR PIK3AP1 PIK3C3 PIK3CA PIK3CB PIK3CD PIK3R1 PIK3R2 PIK3R3 PIK3R4 PILRA PINX1 PIP5K1A PIP5K1C PITPNM1 PJA1 PJA2 PKD2 PKIA PKM PKMYT1 PKN2 PKP3 PLA2G4A PLAA PLAG1 PLAGL1 PLAGL2 PLAU PLAUR PLCB1 PLCB3 PLCG1 PLCG2 PLD1 PLD2 PLEC PLEKHG6 PLIN3 PLK1 PLK2 PLSCR1 PLSCR4 PLXDC1 PLXDC2 PLXNA1 PLXNA3 PLXNB1 PLXNB2 PLXND1 PMAIP1 PMCH PML PMS2 PNPT1 PODXL POFUT4 POLB POLD1 POLD2 POLD3 POLE2 POLE4 POLK POLR1B POLR1C POLR1D POLR2A POLR2B POLR2C POLR2D POLR2E POLR2F POLR2G POLR2H POLR2I POLR2J POLR2J3 POLR2K POLR2L POLR2M POLR3A POLR3B POLR3C POLR3D POLR3E POLR3F POLR3G POLR3H POLR3K POM121 POU2F1 POU5F1 PPARA PPARD PPARG PPARGC1B PPCDC PPFIA1 PPIF PPIG PPL PPM1A PPM1D PPME1 PPP1CA PPP1R12B PPP1R12C PPP1R14A PPP1R14B PPP1R16B PPP1R3C PPP1R9A PPP2CA PPP2CB PPP2R2A PPP2R3B PPP3CA PRC1 PRDM1 PRDM2 PRDX6 PREX1 PREX2 PRICKLE2 PRICKLE3 PRKAA1 PRKAA2 PRKAB1 PRKAB2 PRKACA PRKACB PRKAG1 PRKAG2 PRKAR1B PRKAR2A PRKAR2B PRKCA PRKCB PRKCD PRKCE PRKCI PRKCQ PRKCZ PRKD1 PRKD2 PRKD3 PRKDC PRLR PRMT1 PRNP PROCR PRP4K PRPS1 PRRC2A PSEN1 PSIP1 PSMA1 PSMA2 PSMA3 PSMA4 PSMA5 PSMA6 PSMA7 PSMB1 PSMB2 PSMB3 PSMB4 PSMB5 PSMB6 PSMB7 PSMC1 PSMC2 PSMC3 PSMC4 PSMC5 PSMC6 PSMD1 PSMD11 PSMD12 PSMD13 PSMD14 PSMD2 PSMD3 PSMD4 PSMD6 PSMD7 PSMD8 PSME1 PSTPIP1 PTBP2 PTEN PTGES3 PTH1R PTK2 PTK2B PTK6 PTK7 PTMA PTPN1 PTPN11 PTPN12 PTPN6 PTPN7 PTPRA PTPRC PTPRE PTPRF PTS PTTG1 PUM1 PUM2 PVR PXN PYGO1 RAB10 RAB12 RAB14 RAB21 RAB22A RAB3IL1 RAB4A RAB5A RAB6A RAB7A RAB8A RAC1 RACGAP1 RAD17 RAD18 RAD21 RAD51 RAD54L RAF1 RAG1 RAI1 RALA RALB RAMAC RAN RANBP9 RANGAP1 RAP1B RAPGEF1 RAPGEF3 RARA RARG RASD2 RASGRF1 RASGRF2 RASGRP3 RB1 RB1CC1 RBBP6 RBBP7 RBBP8 RBCK1 RBFOX2 RBL2 RBM17 RBM39 RBM4 RBM42 RBM6 RBM8A RBPJ RBX1 RC3H1 RC3H2 RCAN1 RCC1 RCHY1 RDX RECQL4 RELA REN REST RFFL RFWD3 RFX5 RGMA RHBDL2 RHEB RHOA RHOB RICTOR RIN1 RING1 RIOK2 RIOX2 RIPK1 RIPK2 RIT1 RLF RLIM RMND5A RMND5B RND1 RNF10 RNF103 RNF11 RNF111 RNF114 RNF115 RNF121 RNF122 RNF123 RNF125 RNF126 RNF128 RNF130 RNF135 RNF138 RNF139 RNF14 RNF141 RNF144A RNF144B RNF145 RNF146 RNF149 RNF150 RNF152 RNF166 RNF167 RNF168 RNF169 RNF170 RNF180 RNF181 RNF185 RNF187 RNF19A RNF19B RNF20 RNF207 RNF208 RNF213 RNF214 RNF215 RNF217 RNF220 RNF223 RNF24 RNF25 RNF26 RNF31 RNF32 RNF38 RNF39 RNF4 RNF40 RNF41 RNF43 RNF44 RNF5 RNF6 RNF7 RNF8 RNFT1 RNFT2 RNMT ROBO1 ROBO2 ROBO3 ROBO4 ROCK1 ROR2 RPA1 RPA2 RPA3 RPAP1 RPL10 RPL10A RPL11 RPL12 RPL13 RPL13A RPL14 RPL15 RPL17 RPL18 RPL18A RPL19 RPL21 RPL22 RPL22L1 RPL23 RPL23A RPL24 RPL26 RPL26L1 RPL27 RPL27A RPL28 RPL29 RPL3 RPL30 RPL31 RPL32 RPL34 RPL35 RPL35A RPL36 RPL36A RPL36AL RPL37 RPL37A RPL38 RPL39 RPL39L RPL4 RPL41 RPL5 RPL6 RPL7 RPL7A RPL8 RPL9 RPLP0 RPLP1 RPLP2 RPS10 RPS11 RPS12 RPS13 RPS14 RPS15 RPS15A RPS16 RPS17 RPS18 RPS19 RPS2 RPS20 RPS21 RPS23 RPS24 RPS25 RPS26 RPS27 RPS27A RPS27L RPS28 RPS29 RPS3 RPS3A RPS4X RPS4Y1 RPS5 RPS6 RPS6KA1 RPS6KA2 RPS6KA4 RPS6KB2 RPS7 RPS8 RPS9 RPSA RPTOR RRAD RRAGA RRAGC RRM1 RRM2 RRN3 RRP12 RSPRY1 RTKN RTN2 RTN4 RTN4RL2 RUNX1 RUNX2 RUVBL1 RXRB RYR1 SAFB2 SART1 SASS6 SAT1 SCAF11 SCAMP1 SCARB1 SCARF1 SCD SCN9A SCNN1A SCP2 SCRIB SDC1 SDC2 SDC3 SDC4 SEC13 SEC16B SEC23A SEC23B SELL SELP SELPLG SEM1 SEMA4D SERBP1 SERPINA1 SESN1 SET SETMAR SF1 SF3A1 SF3A3 SF3B1 SFPQ SGCD SGK1 SGK2 SGK3 SGO1 SH2B1 SH2B3 SH2D2A SH3BP2 SH3BP5 SH3GL1 SH3GLB1 SH3RF1 SH3RF2 SH3RF3 SHANK2 SHB SHC1 SHC2 SHC3 SHH SIAH1 SIAH2 SIGLEC1 SIGLEC10 SIN3B SIRPA SIRT1 SIRT3 SIT1 SIVA1 SIX1 SKA3 SKAP1 SKAP2 SKP1 SLBP SLC11A1 SLC12A2 SLC16A1 SLC18A2 SLC1A1 SLC1A5 SLC20A1 SLC29A1 SLC39A7 SLC4A4 SLC6A9 SLC7A1 SLC8B1 SLC9A1 SLCO4A1 SMAD1 SMAD2 SMAD3 SMAD4 SMAD7 SMARCA2 SMARCA4 SMARCAL1 SMARCC1 SMC1A SMC3 SMC4 SMO SMURF1 SMURF2 SMYD5 SNAP25 SNAPC4 SNAPIN SNCG SNN SNRPD3 SNTB1 SNW1 SOCS3 SOD1 SORT1 SOS1 SOX2 SP1 SP3 SPAG5 SPAST SPATA13 SPC24 SPC25 SPHK1 SPI1 SPP1 SPR SPRED1 SPRY2 SPTB SPTBN1 SPTBN2 SQSTM1 SRC SREBF1 SREBF2 SRF SRI SRP68 SRPK1 SRRT SRSF1 SRSF10 SRSF2 SRSF6 SRSF7 SRSF9 SSH1 SSRP1 ST14 STAG2 STAP1 STAP2 STARD3NL STAT1 STAT2 STAT3 STAT5A STAT6 STBD1 STIL STIP1 STK11 STK3 STK36 STK38L STMN1 STMN3 STOML2 STRAP STX17 STX1A STX3 SUDS3 SUFU SUMO1 SUN1 SUV39H1 SUZ12 SYAP1 SYK SYNJ1 SYVN1 TAB1 TACC1 TAF10 TAF15 TAF2 TAF6 TANK TAP1 TAP2 TAPBP TARDBP TBC1D25 TBC1D5 TBK1 TBL1XR1 TCF12 TCF20 TCF3 TCF4 TCF7 TCTN2 TDG TEC TEK TELO2 TENT2 TERF1 TERT TF TFAM TFAP2A TFF1 TFF3 TFIP11 TFPI TFRC TGFB1 TGFB1I1 TGFB3 TGFBR1 TGFBR2 TGFBR3 THBS1 THEMIS THOC2 THOC6 THRAP3 THY1 TIAL1 TICRR TIE1 TIFA TIGIT TINF2 TIRAP TJP1 TJP2 TK1 TKT TLE1 TLE3 TLR1 TLR3 TLR4 TLR6 TMED5 TMEM129 TMEM230 TMPO TMPRSS6 TNFRSF10B TNFRSF14 TNFRSF1A TNFRSF21 TNFRSF4 TNK2 TNKS TNS2 TOB1 TOB2 TOLLIP TOMM20 TOMM22 TOMM5 TOMM6 TOMM7 TOP1 TOP2A TOPBP1 TOPORS TP53 TP53BP1 TP63 TP73 TPD52L2 TPR TPX2 TRA2B TRAF1 TRAF2 TRAF3 TRAF4 TRAF5 TRAF6 TRAF7 TRAIP TREM1 TREM2 TRIB3 TRIM11 TRIM13 TRIM15 TRIM2 TRIM21 TRIM22 TRIM23 TRIM24 TRIM25 TRIM26 TRIM27 TRIM28 TRIM3 TRIM31 TRIM32 TRIM33 TRIM34 TRIM35 TRIM36 TRIM37 TRIM38 TRIM39 TRIM4 TRIM41 TRIM46 TRIM47 TRIM5 TRIM52 TRIM56 TRIM59 TRIM6 TRIM62 TRIM65 TRIM68 TRIM69 TRIM7 TRIM73 TRIM8 TRIM9 TRIP12 TRIP13 TRIP4 TRPC1 TRPC6 TRPM2 TRPV1 TRPV4 TRRAP TSC1 TSC2 TSHZ3 TSPAN1 TSSC4 TTC19 TTC3 TUBA1B TUBB3 TUBG1 TUBGCP2 TUFM TXN TYK2 TYMS TYRO3 TYROBP TYRP1 U2AF2 UBA52 UBB UBE2A UBE2C UBE2D1 UBE2D2 UBE2E3 UBE2G2 UBE2H UBE2I UBE2J2 UBE2K UBE2L5 UBE2M UBE2N UBE2R2 UBE2S UBE2T UBE2V2 UBE2W UBE2Z UBE3A UBE3B UBE3C UBE4A UBE4B UBOX5 UBR5 UBTF UBXN1 UCHL5 UFD1 UHRF1 UHRF2 ULK1 UNC5B UNK UNKL UPF1 USP16 USP25 USP37 USP6NL USP9X UXT VASP VAV1 VAV2 VAV3 VCAN VCP VCPIP1 VCPKMT VDAC1 VDR VEGFA VEGFC VIM VPS13B VPS18 VPS39 VPS41 VRK3 VSIG10 VSIG10L VWF WAC WASF1 WASF2 WBP2 WDFY1 WDFY3 WDR24 WDR59 WDR62 WDSUB1 WEE1 WNK1 WNT5A WRNIP1 WTAP WWOX WWP1 WWP2 XCR1 XIAP XPA XPC XPOT XRCC4 XRCC5 XRN2 YAP1 YBX1 YES1 YTHDC1 YWHAE YWHAH YWHAQ YWHAZ ZAP70 ZBTB17 ZDHHC16 ZFP36 ZFPL1 ZFYVE16 ZFYVE19 ZHX1 ZMIZ1 ZMYM2 ZMYND8 ZNF217 ZNF264 ZNF322 ZNF341 ZNF511 ZNF516 ZNF521 ZNF598 ZNHIT1 ZNRF1 ZNRF2 ZNRF3 ZWINT ZXDC
Column: 13073_2025_1457_MOESM2_ESM.xlsx-Supplementary_Table_S2-Unnamed_8

Paper: PMC11963362 (part 1 of 2)
